Paper: PMC12226097
Gene lists read by software from the paper's tables and supplementary files (Rummagene). Names were converted to human gene symbols, whatever the organism studied; row order is not kept.

Column: mmc1.docx-1-Table_S2_qPCR_primer_sequence
Genes (7): GAPDH IL6 RUNX2 SCX SOX9 SPP1 TNC
